Paper: PMC11180610
Gene lists read by software from the paper's tables and supplementary files (Rummagene). Names were converted to human gene symbols, whatever the organism studied; row order is not kept.

Column: 41587_2023_1915_MOESM3_ESM.xlsx-Supp_Table_1-Supplementary_Table_1
Genes (151): ABCB1, ABCC2, ABL1, ABL2, AKT1, AKT2, AKT3, ALK, APC, ASXL1, ATM, ATRX, BRAF, BRCA1, BRCA2, CBL, CDA, CDH1, CDKN2A, CDKN2B, CEBPA, CHD7, CHIC2, CREBBP, CRLF2, CSF1R, CTNNB1, CYP19A1, CYP2A6, CYP2B6, CYP2C19, CYP2C9, CYP2D6, DDR1, DDR2, DDX3X, DNMT3A, DPYD, EGFR, ERBB2, ERBB3, ERBB4, ERG, ESR1, ESR2, EZH2, FBXW7, FGFR1, FGFR2, FGFR3, FGFR4, FLT1, FLT3, FLT4, FSTL5, GNA11, GNAQ, GNAS, GSTP1, H3-3A, HNF1A, HRAS, IDH1, IDH2, IKZF1, IL2RA, IL2RB, IL2RG, INPP4B, JAK1, JAK2, JAK3, KDM6A, KDR, KIT, KMT2A, KRAS, LAMA2, LCK, LTK, MAP2K1, MAP2K2, MAP2K4, MAP3K1, MAPK1, MED13, MET, MLH1, MPL, MST1R, MTOR, MYC, MYD88, NELL2, NF1, NOTCH1, NPM1, NRAS, PDGFRA, PDGFRB, PHF6, PIK3CA, PIK3R1, PSMB1, PSMB2, PSMB5, PSMD1, PSMD2, PTCH1, PTEN, PTPN11, RAF1, RARA, RARB, RARG, RB1, RET, ROS1, RPS6KB1, RUNX1, RXRA, RXRB, RXRG, SHH, SHOC2, SLC22A1, SLC22A2, SLC31A1, SLC34A2, SLC45A3, SLCO1B1, SMAD4, SMARCA4, SMARCB1, SMO, SNCAIP, SOS1, SPRED1, SRC, STK11, SUFU, TAS2R38, TET2, TP53, TRRAP, TYK2, UGT1A1, VHL, WT1, YES1, ZMYM3

Column: 41587_2023_1915_MOESM3_ESM.xlsx-Supp_Table_1-Unnamed_23; 41587_2023_1915_MOESM3_ESM.xlsx-Supp_Table_1-Unnamed_24
Genes (6): ATRX, CYP2B6, KDR, KMT2A, RUNX1, SLCO1B1
